Paper: PMC8485072
Source: Rummagene, which extracts columns of genes from supplementary tables. Genes are given as human symbols even where the study used another organism, and not in the table's order.

Column: fcell-09-732192.nxml--Unnamed_0
Caption: neutrophils, to non-immune cells, like fibroblasts, keratinocytes, and epithelial cells (Hemmi and Akira, 2005; **Table 1**)  TLR expression on immune/non-immune cells and their ligandsTLR1TLR2TLR3TLR4TLR5TLR6TLR7TLR8TLR9TLR10
Genes (10): TLR6, TLR7, TLR8, TLR9, TLR4, TLR3, TLR10, TLR5, TLR2, TLR1
